Gene lists read by software from the paper's tables and supplementary files (Rummagene). Names were converted to human gene symbols, whatever the organism studied; row order is not kept.

Genes (365): ACADL, ACADS, ACP7, ADAM8, ADAM9, ADGRE2, ADRM1, AFF1, AGAP2, ALDOC, ALG13, ALG5, ANO10, ANXA1, ANXA11, ANXA2, ANXA5, AP1B1, APLP2, ARAP1, ARF1, ARF3, ARL11, ARPC5, AS3MT, ASAP1, ATF4, ATF7IP, AZIN1, BACH1, BAG1, BAG6, BANF1, BATF, BCAT1, BIN2, BLCAP, BLMH, BRD2, BTG1, BUB1B, C12orf57, C1QA, C5AR1, CASP1, CASP8, CBR1, CBS, CCR9, CCT6A, CD81, CDC5L, CEBPG, CERS1, CHAC1, CISH, CLCN3, CLIC2, CLIP1, CNBP, CNFN, CNOT1, CNOT9, COG1, COL4A5, COPZ1, CORO7, CPSF3, CRKL, CSNK2B, CUL1, CUL2, CUL4B, CUTC, CYB5A, DAB2, DACH1, DAD1, DCP2, DCUN1D1, DDB1, DDX23, DDX27, DDX3Y, DDX42, DDX55, DECR1, DEGS1, DHX58, DIP2A, DNAJC5, DOHH, DPYS, EEF2, EFHD2, EFNA1, EGLN2, EHD1, EHD4, EIF1B, ELF3, ELF4, ELMO1, ELOA, EPHA2, ERAP1, ERG, ETFA, ETS2, ETV5, F11R, FCER2, FCN2, FLI1, FLNA, FLOT1, FNBP4, FOSL2, FRYL, FUT7, GAS7, GBF1, GCSH, GDE1, GFPT2, GGA1, GGT1, GLIS3, GMFB, GPR84, GRB2, GRN, GSTK1, HCCS, HEMK1, HEY2, HGS, HK2, HMGB3, HMGN2, HMGN3, HNF4G, HSPA9, HUWE1, HYPK, IER5, IP6K2, IPO5, IPO7, IRF2, IRF3, IRS2, IST1, ISY1, ITM2B, ITPR2, JAK1, KDELR3, KIF2A, KLC1, KPNB1, LAMP1, LAMP2, LBH, LBR, LIMA1, LNX2, LSM1, LSR, MAFB, MAP3K20, MAPK3, MARK4, MBNL1, MCL1, MCM6, MDM2, MGST3, MICOS13, MIEN1, MKNK2, MMGT1, MOB2, MORC3, MRTFA, MT-CYB, MTAP, MTMR9, MUC19, MUL1, MYH11, MYH9, MYL6, MYO1G, NAA15, NACC2, NAMPT, NCOR2, NDRG1, NEDD8, NEDD9, NEK7, NEMF, NFKB1, NFKBIE, NFKBIZ, NIPAL3, NLRC5, NOL11, NOP56, NPC2, NRBP2, NRG1, NSA2, NTRK2, NUCB2, NUDT3, NUF2, NUMB, NUP54, NUPR1, OAZ1, OAZ2, OSCP1, P4HB, PAK2, PANK1, PATL1, PAX8, PCDH1, PDCD11, PDK2, PDS5B, PER2, PGPEP1, PGS1, PHF20, PIGB, PIGS, PIN1, PIN4, PLAT, PLCL2, PMM2, PPM1B, PPP6R3, PRELID3B, PRLR, PRMT1, PRPF19, PRPS1, PSME3, PTBP1, PTGR1, PWP1, PXK, RAB5C, RAN, RAP1A, RBBP4, RBM19, RBM39, RBM47, RBMX, RELB, RFC5, RGL1, RGS8, RHOA, RHOC, RHOG, RIOK3, RIPK1, RNF20, RNF41, RP2, RPF1, RTCA, RUFY2, RUNX3, S1PR1, SACS, SAR1B, SDC4, SEA, SEPTIN9, SETD2, SFXN2, SGMS2, SKP1, SLA2, SLBP, SLC25A10, SLC30A7, SLC43A2, SMC1A, SMC3, SMNDC1, SNX1, SNX3, SNX6, SOCS3, SPDYA, SPEN, SPTBN1, SRPRA, SRSF7, SSU72, SSUH2, STAG2, STAT1, STAT6, SUGT1, SYK, SYNC, SZRD1, TAMALIN, TAOK3, TCEA3, TEF, TEX2, TGFB1, TGM2, TIE1, TLL1, TMC7, TMED2, TMX3, TOB1, TOP1, TPD52L2, TPM4, TPP1, TRIB2, TRIP10, TRIP12, TRPM7, UBA1, UBE2I, UBE2N, UBE2Z, UBTD1, UBXN4, UBXN6, UNC50, UTP15, VAMP8, VDAC2, VPS25, VPS28, VPS29, VPS39, VPS4B, WASF2, WDR20, WDR26, WDR82, WWP1, XPOT, YIPF4, YKT6, ZEB2, ZFR, ZNF473, ZNFX1
Column: 41598_2017_14217_MOESM1_ESM.xlsx-Table_S6-Unnamed_1
Caption: expression tag profiling (DGE). The major characteristics of these libraries are summarized in Table **S1**  Supplementary Dataset

Genes (7): CASP8, DDX3Y, IRF3, NFKB1, PIN1, RBMX, RIPK1
Column: 41598_2017_14217_MOESM1_ESM.xlsx-Table_S9-Unnamed_2
Caption: expression tag profiling (DGE). The major characteristics of these libraries are summarized in Table **S1**  Supplementary Dataset

Paper: PMC5653811
